Paper: PMC4408548
Source: Rummagene, which extracts columns of genes from supplementary tables. Genes are given as human symbols even where the study used another organism, and not in the table's order.

Column: v1.xml-Table_1-Disorders
Genes (12): ANO3 TWNK TAF1 GCH1 PRKRA NOP56 GNAL THAP1 ATXN1 PANK2 TOR1A CLN3

Column: v1.xml-Table_1-Genes
Genes (18): PTS ATP7B CYP27A1 GNAL ATM C19orf12 ATP13A2 ATXN1 ATXN8 NOP56 GCH1 ANO3 THAP1 CLN3 TAF1 PRKRA TOR1A PANK2
